Paper: PMC7863760
Source: Rummagene, which extracts columns of genes from supplementary tables. Genes are given as human symbols even where the study used another organism, and not in the table's order.

Column: Table_3.XLSX-a_Mecklenburg_West_Pomerania-Unnamed_7
Caption: Brandenburg, Lower Saxony, and Saxony, respectively. With their genomic coordinates and after functional annotation (**Supplementary Table 3**)  List of potential candidate genes and relative functional annotation found in ROH hotspots region in German buffalo populations: (a) Mecklenburg-Western Pomerania, (b) Brandenburg, (c) Lower Saxony, (d) Saxony  Click here for additional data file
Genes (44): HLF, NDUFAF4, SH3RF1, ELAVL2, AADAT, NEK1, VSTM5, TMEM135, CLCN3, SLC71A2, CEP295, MED17, GRM5, RAB38, HEPHL1, CTSC, SLC36A4, MYO1B, PALLD, TAF1D, TOM1L1, MTNR1B, TMEFF2, MMS22L, ANXA10, MFAP3L, STXBP4, FUT9, CAVIN2, GALNTL6, FHL5, UFL1, CA10, FAT3, PANX1, MMD, TMEM100, CBR4, GPR63, FSTL5, MANEA, KLHL32, DEUP1, NABP1

Column: Table_3.XLSX-b_Brandenburg-Unnamed_7
Genes (46): SIM1, TMEM135, KIF2B, CHRM3, ME3, ZNF248, GLRX3, NLGN1, SNRPA1, BTBD3, SLC71A2, NSMCE3, NAALADL2, MCHR2, APBA2, RAB38, CTSC, ASCC3, GRIK2, CA10, ZNF25, HNRNPF, ENTREP2, BMS1, SPTLC3, PCSK6, TJP1, GRM5, EBF3, ZNF37A, TARS3, RET, MGMT, OTUD7A, FXYD4, ANXA10, FZD4, ISM1, BICC1, TASP1, PRSS23, ZPLD1, DIAPH3, CSGALNACT2, RASGEF1A, TM2D3

Column: Table_3.XLSX-c_Lower_Saxony-Unnamed_7
Genes (68): MGAT4C, GPR17, MMD, CLN8, FAM161A, TSPAN19, UGP2, CRH, TUBGCP5, TCF24, ARHGEF10, PDE7A, TRIM55, GRM5, PREX2, AMMECR1L, NTS, SULF1, PTPN18, ADHFE1, COPS5, VXN, ME3, HLF, TOM1L1, WDPCP, RAB38, ALX1, ARFGEF1, DLG2, CTSC, UGGT1, RRS1, COMMD1, TMEM17, BIN1, OCA2, RASSF9, VPS54, MCMDC2, B3GNT2, CSPP1, CPA6, PPP1R42, DLGAP2, ERCC3, CCT4, LRRIQ1, DNAJC5B, OTX1, EHBP1, MYOM2, AMER3, KBTBD11, VCPIP1, PRSS23, TMEM135, LRRTM4, MYBL1, STXBP4, TYR, HS6ST1, MDH1, IMP4, ERICH1, SLC6A15, PLEKHB2, CSMD1

Column: Table_3.XLSX-d_Saxony-Unnamed_7
Genes (72): DEUP1, PROC, RRM1, RELT, HEPHL1, ERCC3, PLEKHB2, HS6ST1, VMA22, TRIM68, KIF2B, LRRTM4, NEMP2, P2RY6, POLR2D, RNF121, SLC71A2, IZUMO3, SLC36A4, ARAP1, STIM1, AMMECR1L, LIMS2, IWS1, PTPN18, AMER3, TUBGCP5, BIN1, LAMTOR1, UGGT1, CA10, ANAPC15, ARHGEF17, ELAVL2, TRIM21, NUP98, NLGN1, CHRNA10, ART1, NUMA1, CYFIP1, SFT2D3, IL18BP, NAALADL2, RHOG, VSTM5, IMP4, MED17, FAT3, PGAP2, FAM168B, GPR17, FCHSD2, MYO7B, ATG16L2, P2RY2, ANXA10, MFSD6, MAP3K2, TAF1D, WDR33, NAB1, CEP295, CADM2, PANX1, NIPA1, PHOX2A, ARHGEF4, PDE2A, CLPB, SAP130, STARD10
